Paper: PMC10942494 (part 1 of 3)
Gene lists read by software from the paper's tables and supplementary files (Rummagene). Names were converted to human gene symbols, whatever the organism studied; row order is not kept.

Column: media-2.xlsx-ST3_pos_eqtl-based_mapped_genes-Unnamed_2; media-2.xlsx-ST3_pos_eqtl-based_mapped_genes-Unnamed_3
Genes (1384): A3GALT2, AACS, AARD, ABCB10, ABCB8, ABCB9, ABCC10, ABHD1, ABHD11, ABHD14A, ABHD14A-ACY1, ABHD14B, ABHD16A, ACMSD, ACOT13, ACSBG1, ACTA1, ACTL9, ACTR2, ACTR3C, ACTR6, ACTR8, ACY1, ADAMTS10, ADAMTS13, ADAMTSL2, ADCY5, ADPRM, AFMID, AFTPH, AGAP3, AGBL5, AGER, AGPAT1, AGTR1, AIF1, AK2, AKAP1, AKAP3, AKIRIN1, AKTIP, ALAS1, ALDH1A2, ALDH5A1, ALDOA, ALPL, AMIGO3, AMN, AMT, AMZ2, ANGPTL4, ANK1, ANKFY1, ANKK1, ANKRD9, ANKS1B, ANKUB1, ANTKMT, AOAH, AOC1, AP3B1, AP5B1, APEH, APH1B, APOBEC2, APOC1, APOC2, APOC4, APOE, APOM, AQP9, ARHGDIG, ARHGEF18, ARHGEF7, ARIH2, ARL10, ARL2, ARL6IP4, ARMH2, ARPC4, ARPC4-TTLL3, ARSB, ARSG, ASB10, ASIC3, ASPDH, ASPHD1, ATF2, ATF6B, ATG2A, ATG9B, ATP2A3, ATP5MC3, ATP6V0A2, ATP6V1G2, ATRAID, ATRIP, AXIN1, B3GALT4, BABAM2, BAG6, BAK1, BANF1, BANK1, BAP1, BATF2, BAZ1B, BAZ2B, BBS1, BCAM, BCAT1, BCKDK, BCL11A, BCL3, BCL7B, BCL7C, BDH2, BHMT, BHMT2, BICDL1, BICRAL, BIRC5, BLOC1S3, BLOC1S4, BLTP3B, BMP6, BMP8A, BOLA2, BOLA2B, BPTF, BRI3BP, BRMS1, BRPF1, BSN, BTNL2, BUD23, BYSL, C11orf68, C11orf86, C16orf54, C17orf58, C19orf81, C2, C22orf39, C3orf62, C4A, C4B, C4orf50, C6orf132, C6orf15, C6orf47, C6orf62, CA12, CACFD1, CACNA1C, CACNA1D, CACNA2D1, CACNA2D4, CAD, CAGE1, CALN1, CAMK1, CAMKK1, CAMKV, CAMP, CAMSAP3, CAPN1, CAPN15, CARS1, CASTOR2, CATSPER1, CATSPERH, CAV3, CBLC, CCDC121, CCDC182, CCDC191, CCDC51, CCDC60, CCDC68, CCDC7, CCDC71, CCDC78, CCDC85B, CCDC86, CCDC87, CCDC92, CCHCR1, CCL25, CCND2, CCND3, CCNE2, CCNT2, CCS, CCSAP, CD209, CD248, CD2BP2, CD302, CD320, CD5, CD6, CDC25A, CDC42BPB, CDC42BPG, CDC42EP2, CDC42EP4, CDC45, CDCA5, CDH17, CDHR2, CDHR4, CDIPT, CDK18, CDK2AP1, CDK5, CDKN1C, CDKN2A, CDKN2B, CDSN, CEACAM16, CEACAM19, CELSR3, CENPA, CENPE, CEP68, CER1, CERS4, CFAP119, CFAP184, CFB, CFL1, CGNL1, CGREF1, CHDH, CHN1, CHRNA1, CHTF18, CIAO3, CIB2, CIDEC, CIMIP7, CINP, CIRSR, CISD2, CIT, CKM, CLASRP, CLDN25, CLDN3, CLDN4, CLDN5, CLEC11A, CLEC4G, CLEC4M, CLIC1, CLIP2, CLMB, CLPTM1, CLTB, CLTCL1, CMIP, CMYA5, CNIH2, CNPY3, CNTN2, COG1, COIL, COL7A1, COMMD2, CORO1A, COX4I1, CP, CPA3, CPB1, CPLX2, CPNE9, CPSF4L, CPSF7, CRACR2A, CRB2, CRIP3, CSGALNACT1, CSMD2, CSNK2B, CSPG5, CST6, CTF1, CTNS, CTSF, CTSW, CTXN1, CUEDC1, CUL7, CUL9, CUTA, CXCR4, CYB561A3, CYB5D2, CYP21A2, DAG1, DAGLA, DALRD3, DAPK2, DARS1, DAXX, DBH, DCDC2, DCP1A, DCP1B, DCTPP1, DDAH2, DDB1, DDR1, DDX39B, DDX55, DECR2, DENND1A, DEPDC4, DGCR2, DGCR6, DHX30, DHX37, DIO3, DIS3L, DLK2, DMGDH, DMRTA1, DNAH1, DNAH10, DNAH17, DNAH9, DNAJC30, DNAJC5G, DNPH1, DOC2A, DPF2, DPP3, DPP4, DPY19L4, DPYSL5, DRAP1, DRD1, DRD2, DRD3, DSP, DSTYK, DUSP7, DXO, DYNC1H1, DYNLL2, DYRK4, ECE1, ECT2, EFEMP2, EGFL8, EGLN3, EHBP1L1, EHD1, EHMT2, EIF1AD, EIF2B1, EIF2B4, EIF3H, EIF4E1B, EIF4G3, EIF4H, ELAVL1, ELF2, ELK4, ELMO1, ELN, EMC10, EMC6, EMC8, EMILIN1, EPC1, EPDR1, ERCC2, ERG, ESRP1, ESS2, ETS2, EVI5L, EXOC3L2, EXOC3L4, FADS1, FADS2, FADS3, FAF2, FAM163B, FAM20A, FAM234A, FAM89B, FAP, FASTK, FAU, FBLL1, FBN3, FBRS, FBXL16, FBXL19, FBXL22, FBXW12, FCER2, FEN1, FERRY3, FGF23, FGF6, FIBP, FIMP1, FKBP4, FKBP6, FKBPL, FNDC3B, FNDC4, FNDC5, FOSL1, FOSL2, FOXG1, FOXM1, FOXP4, FREM1, FRMD8, FRS3, FSBP, FTO, FUS, FZD9, GAL3ST3, GALNT2, GALNT8, GAP43, GARIN5A, GARIN6, GBX1, GCA, GCG, GCKR, GCN1, GCOM1, GDPD3, GEM, GEMIN7, GGT6, GHSR, GIMAP1, GIMAP2, GIMAP4, GIMAP5, GIMAP6, GIMAP7, GIMAP8, GINS2, GINS4, GJA9, GLT8D1, GLYCTK, GMNN, GMPPB, GNAI2, GNAT1, GNG13, GNL3, GNMT, GOLGA7, GPANK1, GPAT4, GPC5, GPC6, GPHA2, GPLD1, GPN1, GPR141, GPR155, GPR62, GPRIN1, GPSM3, GPX1, GRAMD1C, GRPEL1, GSC2, GSE1, GTF2H3, GTF2H4, GTF2I, GTF2IRD1, GTF2IRD2, GTF2IRD2B, GTF3C2, GTPBP2, GUCA1A, GUCA1B, GYG1, HACD2, HAGHL, HASPIN, HBA1, HBA2, HBM, HBQ1, HBZ, HERC1, HEYL, HIGD2A, HIP1, HIRA, HIRIP3, HLA-B, HLA-C, HLA-DOB, HLA-DQA1, HLA-DQA2, HLA-DQB1, HLA-DQB2, HLA-DRA, HLA-DRB1, HLTF, HMGB4, HNRNPM, HOMER1, HPCA, HPCAL4, HPS3, HRH2, HSD17B2, HSD3B7, HSP90AA1, HSPA1A, HSPA1B, HSPA1L, HSPB8, HSPBAP1, HTR3A, HTR3B, HYAL1, HYAL2, HYAL3, IDH3A, IFIH1, IFRD2, IFT172, IGSF23, IHO1, IL17RB, IL17RC, IL17RE, IL20RB, IL40, IMPDH2, INKA1, INO80E, INSR, INTS8, IP6K1, IP6K2, IP6K3, IRF8, IRX1, IRX3, ITFG2, ITGAE, ITGAL, ITGAM, ITGAX, ITGB1, ITGB6, ITIH1, ITIH3, ITIH4, ITPR3, IZUMO2, JAGN1, JAKMIP1, JMJD8, JMY, JOSD2, KANK3, KAT5, KAT8, KCNA6, KCNC3, KCNH2, KCNH7, KCNJ15, KCNJ6, KCNK3, KCNK7, KCNQ1, KCTD13, KHK, KIAA0232, KIAA0319, KIAA1191, KIF22, KIFC1, KIRREL3, KLC2, KLC3, KLC4, KLF14, KLHDC3, KLHDC8A, KLHDC8B, KMT5A, KPNA2, KRTCAP3, LACTB, LAMB2, LAT2, LCT, LCTL, LEMD1, LEMD2, LHFPL2, LHFPL4, LHX2, LIMK1, LINGO1, LIPC, LMF1, LRFN4, LRRC10B, LRRC4B, LRRC61, LRRC73, LRRC8E, LRTM2, LSAMP, LSM2, LSMEM2, LST1, LTA, LTB, LTBP3, LUC7L, LY6G5B, LY6G5C, LY6G6C, LY6G6D, LY6G6F, LY75, LY75-CD302, MACF1, MAD2L1BP, MAF, MAJIN, MAML3, MAN2B2, MANBA, MAP2K1, MAP2K7, MAP3K11, MAP3K19, MAP4, MAPK3, MAPRE3, MARCHF2, MARK4, MAZ, MBD3L1, MCCD1, MCEMP1, MCM6, MCOLN1, MCRIP2, MDFI, MEA1, MED20, MED22, MEGF11, METRN, METTL26, METTL27, MGARP, MGAT5, MGST2, MICA, MICB, MKLN1, MLLT3, MLN, MLXIPL, MOK, MON1A, MPG, MPHOSPH6, MPHOSPH9, MPIG6B, MPV17, MRFAP1, MRFAP1L1, MRGPRE, MRGPRG, MRPL11, MRPL2, MRPL28, MRPL33, MRPL40, MRPL49, MRPS10, MRPS18A, MRPS23, MRS2, MS4A10, MS4A15, MSH5, MSI2, MSL2, MSLN, MST1, MST1R, MTAP, MTMR14, MTNAP1, MTRFR, MTSS1, MUC16, MUC21, MUC22, MUCL3, MUS81, MUSTN1, MVP, MYBBP1A, MYBPC2, MYCBP, MYH14, MYL11, MYLK, MYMK, MYO1F, MYRF, MYZAP, NAA15, NAALADL1, NAP1L4, NAPSA, NBPF3, NCAM1, NCBP3, NCEH1, NCF1, NCK1, NCKIPSD, NCOR2, NCR2, NCR3, NDUFA7, NDUFA9, NDUFAF3, NDUFAF6, NDUFB9, NDUFC1, NDUFS5, NECTIN2, NEGR1, NEK4, NEK6, NELFE, NEU1, NFIB, NFKB1, NFKBIL1, NFYA, NHLRC4, NHSL3, NICN1, NISCH, NKPD1, NKX6-3, NLGN1, NME4, NME6, NME8, NOCT, NOL11, NOP16, NOS3, NOTCH4, NPAS3, NPAS4, NPIPB11, NPRL2, NPRL3, NR1H2, NR1H4, NRBP1, NRIP1, NRIP2, NRP1, NRSN1, NSMCE2, NSUN5, NT5C1A, NT5DC2, NUAK2, NUCKS1, NUP133, OARD1, OBP2B, OGFOD2, OGG1, OLA1, OR2Z1, OR4D1, ORAI3, OSBPL5, OST4, OVOL1, OXTR, P2RX1, P2RX5, P4HTM, PABPC4, PACRG, PACS1, PAGR1, PANK3, PARD3, PARP11, PARP14, PARP15, PARP3, PBRM1, PBX2, PC, PCBP4, PCCB, PCLO, PCNX3, PCP2, PDIA2, PDIA5, PELI3, PET100, PEX11G, PEX26, PEX39, PEX6, PFDN6, PFKFB4, PFN2, PGA3, PGA4, PGA5, PGAP6, PGC, PGS1, PHC2, PHF1, PHF7, PHKG2, PHLDA2, PIGQ, PIRT, PITPNC1, PITPNM2, PLA2R1, PLB1, PLCB1, PLCB4, PLCG2, PLEKHF2, PLXNA4, PLXNB1, PM20D1, PNPLA6, POC1A, PODXL, POLA2, POLD1, POLH, POLR1C, POLR2M, POLR3K, POM121, POM121C, POU3F1, POU5F1, PPIE, PPIF, PPM1G, PPM1M, PPP1R13L, PPP1R37, PPP2R2C, PPP2R3A, PPP2R5B, PPP2R5C, PPP2R5D, PPP4C, PPT2, PRAM1, PREB, PRICKLE4, PRKAB1, PRKAR1A, PRKAR2A, PRKCD, PRKD1, PRODH, PRPF19, PRPH2, PRR14, PRR30, PRR35, PRRC2A, PRRT1, PRRT2, PRSS36, PRSS53, PRSS8, PSD3, PSMB7, PSMB8, PSMB9, PSMD14, PSORS1C1, PSORS1C2, PTCRA, PTGDR2, PTGER3, PTK7, PTPRT, PVR, PYCARD, PYDC1, QKI, QPRT, QRICH1, QTRT2, R3HDM1, RAB11B, RAB11FIP3, RAB1A, RAB1B, RAB27B, RAB29, RAB33B, RAB35, RAB3GAP1, RAB3IL1, RAB40C, RAB4A, RAB8B, RAD18, RAD21, RAD51AP1, RAD54B, RAP1GAP, RARRES2, RARS1, RASSF1, RBBP4, RBBP5, RBKS, RBL2, RBM14, RBM14-RBM4, RBM4, RBM4B, RBM5, RBM6, RBMS1, RCC1L, RCE1, RCOR1, RELA, RELB, REPIN1, RETN, REXO4, RFC2, RFLNA, RFT1, RGL2, RGS11, RHBDF1, RHBDL1, RHBDL2, RHNO1, RHOA, RHOT2, RILPL1, RILPL2, RIN1, RIOK1, RIPOR2, RNASEH2C, RNF123, RNF13, RNF139, RNF19B, RNF40, RNF44, RNF5, RPGRIP1L, RPL29, RPL4, RPL7A, RPL7L1, RPS18, RPS27L, RPS28, RPUSD1, RPUSD3, RRAGC, RRP36, RRP9, RSPH9, S100P, S100PBP, SAC3D1, SAMSN1, SAPCD1, SARDH, SART1, SAXO4, SAXO5, SBNO1, SCAMP1, SCARB1, SCO1, SCPEP1, SCRN3, SCYL1, SCYL2, SDHAF2, SDK2, SDR42E1, SEC22A, SELENOK, SEMA3F, SEMA3G, SEMA5B, SEPHS2, SEPTIN1, SERTAD2, SETBP1, SETD1A, SETD5, SETD7, SEZ6L2, SF3B2, SFMBT1, SFRP1, SFRP4, SFTA2, SFXN1, SH2D4A, SH2D7, SHANK1, SHISA5, SHISA6, SHPK, SIGLEC11, SIMC1, SIPA1, SKIC2, SLC14A2, SLC15A3, SLC16A6, SLC17A8, SLC1A4, SLC22A7, SLC24A2, SLC25A1, SLC25A20, SLC25A45, SLC26A6, SLC26A9, SLC29A2, SLC2A6, SLC30A3, SLC30A8, SLC35F6, SLC35G2, SLC39A11, SLC39A8, SLC41A1, SLC44A4, SLC45A3, SLC49A4, SLC4A10, SLC4A1AP, SLC4A2, SLC5A6, SLC60A1, SLC67A1, SLC9B1, SLC9B2, SLIT3, SLX1A, SLX1B, SMAD3, SMAD6, SMARCC1, SNAPC2, SNAPC5, SNCB, SNRNP25, SNRNP35, SNRNP48, SNX15, SNX17, SNX32, SOCS3, SOX5, SOX8, SP9, SPATA16, SPATA31H1, SPCS1, SPDYC, SPIB, SPINK8, SPN, SPNS2, SPNS3, SPRED2, SPTBN2, SQLE, SRCAP, SRF, SRGAP3, SRRM4, SRSF1, SSTR2, SSUH2, ST3GAL4, STAB1, STAG1, STIMATE, STIMATE-MUSTN1, STKLD1, STUB1, STX1A, STX1B, STX4, STXBP2, SULT1A3, SULT1A4, SUPT7L, SURF1, SURF2, SURF4, SURF6, SYNC, SYNGAP1, SYNGR2, SYT12, SYT3, SYT7, SYVN1, TADA2B, TADA3, TAF5L, TAF8, TANK, TAOK2, TAP1, TAP2, TAPBP, TATDN1, TAX1BP3, TBC1D10B, TBC1D14, TBC1D2B, TBCC, TBL2, TBR1, TBX6, TCF19, TCF23, TCF4, TCTA, TCTN2, TDP2, TEAD4, TECPR2, TENM2, TENT2, TEX29, TFEB, TGFBR3L, THOC3, THUMPD3, TIGAR, TIGD3, TIGIT, TIMM44, TIPIN, TJAP1, TK1, TKFC, TKT, TLCD3B, TLR9, TM4SF1, TM4SF18, TM4SF4, TM7SF2, TMA7, TMC6, TMC8, TMCC2, TMED2, TMEM109, TMEM132A, TMEM132B, TMEM138, TMEM151A, TMEM163, TMEM176A, TMEM176B, TMEM214, TMEM216, TMEM219, TMEM220, TMEM233, TMEM235, TMEM258, TMEM270, TMEM54, TMEM81, TMEM89, TMPRSS5, TMUB1, TMX4, TNF, TNFAIP2, TNFSF10, TNNC1, TNRC6C, TNXB, TOMM40, TOMM6, TOP6BL, TP53INP1, TPM1, TRAF3, TRAIP, TRAPPC5, TRAPPC6A, TREM1, TREM2, TREML1, TREML2, TREML4, TRERF1, TREX1, TRIB1, TRIM25, TRIM50, TRIM54, TRIM62, TRIM72, TRIM73, TRIM74, TRPS1, TRPV1, TRPV3, TSBP1, TSLIG1, TSPAN17, TSPO2, TSSK2, TTBK1, TTC12, TTLL3, TUBA8, TULP3, TUSC2, TWF2, TYW1B, TYW2, UBA7, UBC, UBE2D3, UBE2G1, UBR2, UBXN4, UCN, UCN2, UFD1, UNC5CL, UQCC2, UQCC5, UQCRC1, URB2, USP18, USP19, USP28, USP3, USP4, USP49, UTP11, UTP23, VARS1, VARS2, VAV2, VCF1, VEGFA, VEZF1, VIRMA, VKORC1, VPS37C, VPS37D, VPS51, VPS52, VRK3, VWA7, VWCE, WASHC5, WDR20, WDR24, WDR46, WDR6, WDR82, WDR90, WFIKKN1, WFS1, WHR1, WIPF1, WIPI1, WWC1, WWOX, WWTR1, XAB2, XPO5, YARS1, YIF1A, YIPF3, YPEL3, ZBTB12, ZBTB20, ZBTB22, ZBTB8A, ZBTB9, ZCCHC24, ZDHHC21, ZDHHC23, ZDHHC24, ZFPL1, ZG16, ZMIZ1, ZMYND10, ZNF195, ZNF296, ZNF318, ZNF358, ZNF362, ZNF414, ZNF473, ZNF48, ZNF512, ZNF513, ZNF558, ZNF572, ZNF589, ZNF629, ZNF646, ZNF664, ZNF668, ZNF688, ZNF689, ZNF747, ZNF764, ZNF768, ZNF771, ZNF775, ZNF785, ZNF80, ZNF839, ZNHIT2, ZNRD2, ZP1, ZRANB2, ZRANB3, ZSCAN20, ZW10, ZWILCH, ZZEF1

Column: media-2.xlsx-ST3_pos_eqtl-based_mapped_genes-Unnamed_6; media-2.xlsx-ST3_pos_eqtl-based_mapped_genes-Unnamed_7
Genes (1230): A3GALT2, AACS, AARD, ABCA5, ABCB10, ABCB8, ABCB9, ABCC10, ABCF1, ABHD1, ABHD11, ABHD14A, ABHD16A, ABO, ACSBG1, ACTA1, ACTR2, ACTR3C, ACTR8, ACY1, ADAMTS10, ADAMTS13, ADAMTSL2, ADPRM, AFMID, AGAP3, AGER, AGPAT1, AGTR1, AIP, AK2, AKAP1, AKAP3, AKIRIN1, AKTIP, ALDH1A2, ALDH5A1, ALDOA, ALPL, AMN, AMT, AMZ2, ANGPTL4, ANK1, ANKFY1, ANKK1, ANKRD13C, ANKRD9, ANKS1B, ANLN, ANTKMT, AOAH, AP2A1, AP5B1, APAF1, APEH, APH1B, APOBEC2, APOC1, APOC2, APOC4, APOE, APOM, ARHGDIG, ARHGEF18, ARHGEF7, ARIH2, ARL10, ARL2, ARPC4, ARRB2, ARSB, ARSG, ASCL2, ASIC3, ASPA, ASPDH, ASPHD1, ATAT1, ATF2, ATF6B, ATG9B, ATP2A3, ATP5F1A, ATP5MC3, ATP5MJ, ATP6V0A2, ATP6V1A, ATP6V1B2, ATP6V1G2, ATRAID, ATRIP, AXIN1, AZIN2, BAD, BAG6, BAK1, BANF1, BANK1, BAP1, BAZ1B, BAZ2B, BBS1, BCAM, BCAT1, BCL11A, BCL7B, BCL7C, BCO1, BDH2, BEST1, BHMT, BHMT2, BICDL1, BICRAL, BIRC5, BLACAT1, BLOC1S3, BMP6, BMP8A, BMP8B, BOLA2, BOLA2B, BPTF, BRD2, BRD3OS, BRI3BP, BRK1, BRMS1, BRPF1, BRWD1, BSN, BTNL2, BUD23, BYSL, C11orf68, C11orf71, C11orf98, C1QTNF8, C1orf122, C2, C22orf39, C3orf62, C4A, C4B, C4orf50, C6orf132, C6orf62, CA12, CACFD1, CACNA1C, CACNA1D, CACNG1, CACNG4, CAD, CALN1, CAMK1, CAMKK1, CAMKV, CANT1, CAPN1, CAPN15, CARMIL1, CARS1, CASTOR2, CAV3, CCDC12, CCDC121, CCDC14, CCDC188, CCDC191, CCDC51, CCDC68, CCDC7, CCDC71, CCDC78, CCDC85B, CCDC86, CCDC92B, CCHCR1, CCL25, CCND2, CCND3, CCNT2, CCS, CD209, CD2BP2, CD302, CD5, CD6, CDC25A, CDC42BPB, CDC42BPG, CDC42EP2, CDC5L, CDCA5, CDCA8, CDHR2, CDIPT, CDK18, CDK2AP1, CDKN2A, CEACAM19, CELSR3, CENPE, CER1, CERS4, CFAP119, CFB, CGREF1, CHDH, CHN1, CHRNA1, CHRNA3, CHTF18, CIAO2A, CIAO3, CIB2, CIBAR2, CIDEC, CINP, CIRSR, CISD2, CISH, CLASRP, CLDN3, CLDN4, CLDND2, CLEC4G, CLEC4M, CLGN, CLIC1, CLIP2, CLMB, CLPTM1, CLTB, CLTCL1, CMYA5, CNTN2, COG2, COL11A2, COL7A1, COMMD2, CORO1A, COTL1, COX4I1, COX6A1, CP, CPB1, CPLX2, CPNE9, CPSF7, CRABP1, CRACR2A, CRAMP1, CRB2, CREM, CRIP3, CRISPLD2, CSGALNACT1, CSMD2, CSNK2B, CST6, CTNS, CTSD, CTSF, CTSW, CTXN1, CUL7, CUL9, CYB561D2, CYB5D2, CYP21A2, DAG1, DAGLA, DALRD3, DAPK2, DARS1, DAXX, DBH, DBN1, DCAF1, DCDC2, DCP1A, DDAH2, DDOST, DDR1, DDX39B, DDX41, DDX55, DECR2, DGCR2, DGCR6, DGKE, DHX37, DIS3L, DMGDH, DMRTA1, DNAH1, DNAH10, DNAH17, DNAH9, DNAJA4, DNAJC30, DNAJC5G, DNPH1, DOC2A, DOK3, DPF2, DPP4, DPY19L4, DPYSL5, DRAP1, DRD2, DSP, DSTYK, DTX3L, DXO, DYNC1H1, DYNLL2, DYRK4, DZIP1L, ECE1, ECT2, EFEMP2, EHD1, EHMT2, EIF1AD, EIF2B1, EIF3H, EIF4E1B, EIF4H, EIF5, ELAVL1, ELAVL2, ELF2, ELK4, ELMO1, ELN, EMC10, EMC6, EPDR1, EPHB2, EPX, ERG, ESRP1, ESS2, ETS2, EVC, EVI5L, EXOC3L2, EXOC3L4, FADS1, FADS3, FAF2, FAM162A, FAM163B, FAM20A, FAM229A, FAM234A, FASTK, FAU, FBLL1, FBN3, FBRS, FBXL16, FBXL22, FBXW12, FCER2, FIBP, FKBP2, FKBP4, FKBP6, FKBPL, FLOT1, FLT3LG, FNDC3B, FNDC5, FOSL1, FOSL2, FOXP4, FREM1, FRMD8, FRS3, FTO, FZD8, G2E3, GAL3ST3, GALNT2, GALNT8, GAN, GAP43, GARIN5A, GDPD3, GEMIN7, GHRL, GIMAP1, GIMAP5, GIMAP8, GINS4, GJA9, GLT8D1, GLYCTK, GMNN, GMPPB, GNL3, GNMT, GNPTG, GOLGA1, GOLGA7, GPAT4, GPC6, GPHA2, GPLD1, GPN1, GPR155, GPR62, GPRIN1, GPSM3, GPX1, GRPEL1, GSE1, GTF2H3, GTF2H4, GTF2I, GTF2IRD2, GUCA1A, GUCA1B, GYG1, H2AC25, H2BC26, HACD2, HAGHL, HBA2, HBQ1, HBZ, HCLS1, HELZ, HGF, HIRA, HIRIP3, HLA-B, HLA-C, HLA-DMB, HLA-DOA, HLA-DOB, HLA-DPA1, HLA-DPB1, HLA-DQA1, HLA-DQA2, HLA-DQB1, HLA-DQB2, HLA-DRA, HLA-DRB1, HLA-DRB5, HLA-E, HLTF, HMG20A, HMGA1, HOMER1, HOXD3, HPCA, HPCAL4, HPS3, HSD3B7, HSP90AA1, HSPA13, HSPA1A, HSPA1L, HSPB8, HSPBAP1, HTR3B, HYAL1, HYAL3, IDH3A, IER3, IFIH1, IFNA6, IFRD2, IFT172, IGDCC4, IGF2, IKBIP, IKBKB, IL17RB, IL17RC, IL17RE, IL20RB, IMPDH2, INCENP, ING1, INKA1, INO80E, INTS8, IP6K1, IP6K2, IQCC, IRF8, IRX1, IRX6, ITFG2, ITGAE, ITGAL, ITGB1, ITGB6, ITIH3, ITIH4, ITPR3, IZUMO2, JAGN1, JAKMIP1, JMJD8, JMY, KALRN, KANK3, KAT5, KAT8, KCNA5, KCNC3, KCNH2, KCNJ6, KCNK2, KCNK3, KCNK7, KDM2A, KHK, KIAA0232, KIAA0319, KIAA0513, KIAA1191, KIF1C, KIRREL3, KLC3, KLHDC8A, KLHDC8B, KLK11, KLK14, KLK6, KMT5A, KPNA2, KRAS, KRTCAP3, LACTB, LAMP5, LAT2, LBHD2, LCK, LDLRAD2, LEMD1, LEMD2, LHFPL4, LIMK1, LINGO1, LMAN2, LMF1, LPL, LRFN2, LRFN4, LRRC10B, LRRC4B, LRRC61, LRRC73, LRTM2, LST1, LTA, LTBP3, LUC7L, LY6G5B, LY6G5C, LY6G6C, LY75, LY86, LYPD5, MAD2L1BP, MAF, MAN2B2, MANBA, MANF, MAP2K1, MAP2K4, MAP3K11, MAP4, MAPK3, MAPRE3, MARCHF2, MARCHF7, MARK4, MATCAP2, MAZ, MCEMP1, MCM6, MCOLN1, MCRIP2, MDFI, MDH1, MDH2, MEA1, MED12L, MED20, MEGF11, METRN, METTL26, METTL27, MGARP, MGST2, MICA, MICB, MKLN1, MKS1, MLLT3, MLXIPL, MMP2, MOK, MON1A, MPG, MPHOSPH6, MPHOSPH9, MPIG6B, MPV17, MRGPRE, MRPL11, MRPL28, MRPL33, MRPL40, MRPL49, MRPS10, MRPS18B, MRPS23, MRPS34, MRS2, MS4A4A, MS4A7, MSH5, MSI2, MSL2, MSLN, MST1, MST1R, MTAP, MTMR4, MTRFR, MTX3, MUC21, MUCL3, MUS81, MUSTN1, MYBBP1A, MYBPC2, MYH14, MYH3, MYL11, MYLK, MYMK, MYO1F, MYZAP, NAA15, NAA80, NAALADL1, NAP1L4, NAPSA, NBPF3, NCBP3, NCEH1, NCF1, NCK1, NCKIPSD, NCOR2, NDUFA7, NDUFA9, NDUFAF3, NDUFAF6, NDUFC1, NDUFS5, NECTIN2, NEGR1, NEK4, NEK6, NELFE, NFATC2IP, NFKBIL1, NFYA, NHLRC4, NICN1, NISCH, NKX6-3, NLGN1, NME4, NME6, NME8, NOG, NOL11, NOP16, NOTCH4, NOVA2, NPAS4, NPIPB12, NPIPB13, NPIPB8, NPRL3, NRIP1, NRIP2, NRM, NRSN1, NSUN5, NT5C1A, NT5DC2, NUAK2, NUCKS1, NUP133, NUP98, OARD1, OAZ2, OGFOD2, OGG1, OLA1, OSBPL5, OTOF, OVOL1, OXCT2, OXTR, P2RX1, P2RX5, P4HTM, PACS1, PAGR1, PAK5, PARD3, PARP11, PARP14, PARP15, PARP3, PARP9, PC, PCBP4, PCCB, PCLO, PCNX3, PCP4, PDIA2, PET100, PEX11G, PEX26, PEX39, PEX6, PFKFB4, PFN2, PGA3, PGAP6, PGS1, PHLDA2, PIGQ, PIK3C2B, PINK1, PIRT, PITPNC1, PITPNM1, PITPNM2, PKD1L2, PLA2R1, PLCB1, PLCB4, PLCG2, PLD2, PLEKHF2, PLXNB1, PM20D1, PNKP, PNPLA6, POC1A, POLA2, POLB, POLD1, POLH, POLR2G, POLR2M, POLR3K, POM121, POM121C, POR, POU5F1, PPIF, PPM1E, PPM1M, PPP1CA, PPP1R18, PPP1R37, PPP2R2C, PPP2R3A, PPP2R5B, PPP2R5C, PPP4C, PPT2, PRAM1, PRKAB1, PRKAR2A, PRKCD, PRKD1, PRMT1, PRODH, PRPH2, PRR36, PRRT2, PRRT3, PRSS36, PRSS53, PRSS8, PSG1, PSMB6, PSMB7, PSMB8, PSMB9, PSMD12, PSMD14, PSORS1C1, PSORS1C2, PTGDR2, PTGER3, PTK7, PTPN14, PTPN23, PTPRT, PVR, PYCARD, PYDC1, QKI, QPRT, QRICH1, QTRT2, R3HDM1, RAB11FIP3, RAB1A, RAB1B, RAB27B, RAB29, RAB33B, RAB35, RAB3GAP1, RAB3IL1, RAB40C, RAB7B, RAB8B, RAD18, RAD21, RAD51AP1, RAD54B, RAD54L2, RANBP1, RAP1GAP, RARRES2, RARS1, RASGRF1, RASGRP2, RASSF1, RBBP4, RBBP5, RBKS, RBL2, RBM5, RBM6, RCC1L, RCE1, RCN3, RELA, RELB, REPIN1, REXO4, RFLNA, RFT1, RGL2, RGS11, RHBDF1, RHBDL2, RHNO1, RHOT2, RILPL1, RILPL2, RIN1, RING1, RIOK1, RIPOR2, RNASEH2C, RNF123, RNF40, RNF43, RNF5, RPAIN, RPGRIP1L, RPL13A, RPL29, RPL3L, RPL4, RPL7L1, RPS18, RPS27L, RPS28, RPUSD1, RPUSD3, RREB1, RRP36, RRP9, RSPH9, RSPO1, RXRB, S100P, S100PBP, SARDH, SART1, SAXO4, SBNO1, SCAMP1, SCARB1, SCGB1D2, SCO1, SCOC, SCPEP1, SCRN3, SDHAF2, SEC13, SEC22A, SELENOK, SEMA3F, SEMA3G, SEMA5B, SEPHS2, SEPTIN1, SEPTIN4, SERTAD2, SETBP1, SETD1A, SETD5, SEZ6L2, SF3B2, SFMBT1, SFRP1, SFTA2, SGF29, SH2D4A, SH2D7, SHANK1, SHISA5, SHISA6, SHPK, SIGLEC11, SIGLEC16, SIGLEC7, SIMC1, SIPA1, SIRAL1, SIRT4, SKIC2, SKIC8, SLC15A3, SLC16A6, SLC1A4, SLC22A7, SLC25A1, SLC25A20, SLC25A45, SLC26A6, SLC26A9, SLC29A2, SLC2A6, SLC35F6, SLC35G2, SLC38A3, SLC39A8, SLC41A1, SLC44A4, SLC45A3, SLC49A4, SLC4A10, SLC4A1AP, SLC4A2, SLC5A2, SLC5A6, SLC60A1, SLC67A1, SLC9B1, SLC9B2, SLX1B, SMAD3, SMARCC1, SMTNL2, SMYD2, SNAPC5, SNCB, SNRNP25, SNRNP35, SNRNP48, SNX15, SNX17, SNX22, SNX32, SOX5, SP3, SPATA22, SPATA31H1, SPCS1, SPDYE5, SPINK8, SPNS2, SPNS3, SPRED2, SRF, SRGAP3, SRRM4, SRSF1, SRSF9, SSR1, STAB1, STIMATE, STT3A, STX1A, STX1B, STX4, SULT1A3, SUPT4H1, SUPT7L, SURF1, SURF2, SURF4, SURF6, SYNGAP1, SYNGR2, SYT3, SYT4, SYT7, SYVN1, TACR3, TADA2B, TADA3, TAF8, TANC1, TANK, TAOK2, TAP1, TAP2, TAPBP, TATDN1, TAX1BP3, TBC1D10B, TBC1D10C, TBC1D14, TBC1D17, TBC1D2B, TBL2, TBX6, TCF19, TCTN2, TDP2, TECPR2, TENT2, TEX29, TEX52, TFEB, TGFB1I1, THOC3, THUMPD3, TIGAR, TIGD3, TIMM44, TIMP2, TIPIN, TIRAP, TK1, TKT, TLR9, TMA7, TMC6, TMC8, TMCC2, TMED2, TMEM132A, TMEM132B, TMEM138, TMEM151A, TMEM151B, TMEM163, TMEM176A, TMEM176B, TMEM191B, TMEM204, TMEM216, TMEM219, TMEM220, TMEM235, TMEM238L, TMEM258, TMEM81, TMPRSS5, TMUB1, TMX4, TNF, TNFAIP2, TNNI2, TNRC6C, TNXB, TOMM40, TOP6BL, TPM1, TRAF3, TRAPPC5, TRAPPC6A, TREM2, TREML1, TREML4, TRERF1, TREX1, TRIB1, TRIM50, TRIM54, TRIM62, TRIM72, TRIM73, TRIM74, TRPM5, TRPS1, TRPV1, TRPV3, TSPAN17, TSPAN9, TSR3, TSSK3, TTC12, TTLL3, TUBA8, TUBB, TULP3, TUSC2, TWF2, TXNDC5, TXNL1, TYW1B, TYW2, UBA7, UBE2H, UBR2, UBXN4, UCN, UCN2, UFD1, UGP2, UNC5A, UNC5CL, UQCC2, UQCC5, URB2, USP19, USP25, USP3, USP4, USP48, UTP23, VARS1, VARS2, VAV2, VEZF1, VIRMA, VKORC1, VMO1, VPS33A, VPS37B, VPS37D, VPS51, VPS52, VRK3, VWA7, VWCE, WASHC5, WDR20, WDR24, WDR46, WDR6, WDR90, WFIKKN1, WFS1, WHR1, WIPF1, WIPI1, WWC1, WWTR1, XAB2, XPO5, YARS1, YIF1A, YPEL3, ZBTB16, ZBTB20, ZBTB22, ZBTB40, ZBTB8B, ZCCHC24, ZCCHC8, ZDHHC21, ZDHHC23, ZDHHC24, ZDHHC8, ZFPL1, ZHX3, ZIC1, ZIC4, ZMIZ1, ZMYND15, ZNF112, ZNF121, ZNF224, ZNF233, ZNF234, ZNF296, ZNF346, ZNF362, ZNF414, ZNF473, ZNF48, ZNF557, ZNF558, ZNF572, ZNF589, ZNF609, ZNF646, ZNF688, ZNF764, ZNF768, ZNF839, ZNHIT2, ZP1, ZRANB3, ZW10, ZWILCH, ZZEF1
